Paper: PMC10180244
Source: Rummagene, which extracts columns of genes from supplementary tables. Genes are given as human symbols even where the study used another organism, and not in the table's order.

Column: molecules-28-03927.nxml--NO_2
Caption: Compounds show bioactivities by binding with particular proteins. [38]. **Table 3**  Proteins are included in the top 50 of the score by R cluster analysisNFKB1MAPK1PIK3CDPIK3CAPIK3CBPIK3R1NOS2PRKCARELAPRKCBCASP9NOS3ACACAITGB1FBP1PRKCGSTAT3UGT2B7CYP1A2TP53PLA2G1B
Genes (13): CD82 TBL1XR1 C9 SUPT20H NUCLEOLIN MIEN1 POLR3F C3 C4A PLAC8 POLR3H CKLF BBS9

Column: molecules-28-03927.nxml--GAAEOs
Genes (19): MTOR PIK3CA CYP1A2 RELA NOS2 GUSB ENPP1 PIK3R1 TP53 SLC9A1 MAPK1 PIK3CB STAT3 CASP9 PRKCB NOS3 PRKCA NFKB1 PIK3CD

Column: molecules-28-03927.nxml--LAAEOs
Genes (19): PIK3CB CYP1A2 NOS3 TP53 ACACA PRKCB PLA2G1B MAPK1 ENPP1 MAOA RELA PIK3CA PIK3R1 CASP9 PRKCA PIK3CD NFKB1 NOS2 IDH1

Column: molecules-28-03927.nxml--GAVEOs
Genes (22): RAC1 PIK3CB UGT2B7 PIK3R1 MAOA PIK3CA STAT3 ITGB3 SLC9A1 NOS3 CASP9 PIK3CD PRKCA RELA ADAM10 CYP1A2 NFKB1 NOS2 PLA2G1B MAPK14 MTOR MAPK1

Column: molecules-28-03927.nxml--LAVEOs
Genes (21): PLA2G1B CYP1A2 STAT3 PRKCB PIK3CD CASP9 PIK3R1 RELA TP53 NFKB1 UGT2B7 ITGB1 NOS3 PRKCA NOS2 MAPK1 FBP1 PIK3CA ACACA PIK3CB PRKCG
